Source: Rummagene, which extracts columns of genes from supplementary tables. Genes are given as human symbols even where the study used another organism, and not in the table's order.

Genes (5): GPX4, PTGS2, GAPDH, SLC7A11, PEBP1
Column: OMCL2021-3456725.nxml--Gene_human
Caption: those for GAPDH. The Primer (Tsingke Biotechnology Co., Ltd., Nanjing, China) is presented in **Table 1**  The primer sequenceGAPDHForwardReverseGPX4SLC7A11PTGS2PEBP115-LO

Paper: PMC8683180
